Paper: PMC8486213 (part 7 of 18)
Gene lists read by software from the paper's tables and supplementary files (Rummagene). Names were converted to human gene symbols, whatever the organism studied; row order is not kept.

Column: CAS-112-4377-s001.xlsx-Supplementary_Table_8-Unnamed_39
Caption: Research [JFCR]. Clinical information of samples analyzed in this study is shown in Table **[Link]**  Supplementary Material  Click here for additional data file
Genes (381): A2M, AADAT, ABCB10, ABCG5, ACO2, ACOX1, ADCY4, AGPAT4, AKR1C2, AKT1, AKT1S1, AKT3, ALDH1A1, ALDH2, ALDOA, ANGPTL4, AP2A1, APC, ARAF, ARHGAP40, ARHGEF3, ARHGEF4, ATF3, ATP2A1, ATP5MC3, ATP6V1C2, ATRIP, AVPR2, BGN, BTRC, BUB1, C5AR1, CACNA1G, CALCR, CALML3, CALML5, CAMK2G, CAPN1, CAPN2, CARS1, CASP1, CCL20, CCL23, CCL7, CCND1, CCNH, CCR7, CCT6B, CD14, CD160, CD8A, CDC25A, CDC25C, CDK1, CDKN1A, CHKA, CHP2, CHPF2, CHRM2, CNOT6, COL22A1, COL28A1, COL4A1, COMT, COX6C, CPSF7, CREB3L2, CREB5, CRKL, CRMP1, CSK, CTNNB1, CTNND1, CYBB, CYP24A1, CYP26C1, CYP2A13, CYP7A1, DAO, DAPK1, DCT, DCTN4, DCTN6, DDX3X, DEFA6, DEFB103B, DHH, DIDO1, DLL1, DNAJC12, DRD1, DRD2, DUSP2, DUSP3, DYNC1LI2, EARS2, EDNRA, EGFR, EGLN2, EGR1, EIF3E, ELOA, ENO3, EPOR, ETV1, F2, F2R, F2RL2, FBXW11, FBXW7, FDFT1, FFAR1, FGFR3, FLNC, FOXO1, FOXO3, FPR1, FYN, GABARAPL1, GABBR2, GABRA1, GAL3ST1, GALNT16, GATA5, GHRH, GM2A, GNAI1, GNAS, GNB3, GNGT2, GPC1, GPD1L, GPRC5C, GPX3, GRB7, GTF2E1, GZMB, H2AC19, H2AC20, H2BC21, H4C6, HAUS2, HDAC3, HLA-DPA1, HLA-DRA, HLA-DRB1, HLA-DRB4, HLA-F, HMGB2, HMGCL, HMGCR, HNRNPC, HRAS, HRH3, HSPA5, HSPD1, IFI30, IFNE, IKBKG, IL6ST, IRF3, IRS1, IRS2, ITGAL, ITGB3, ITGB4, ITPK1, ITSN1, JAG2, JAK2, JAM2, KALRN, KCNAB2, KCNC2, KDSR, KIF4B, KIR3DL2, KLRK1, KRAS, LAMA3, LAMB1, LCK, LDHAL6A, LIG1, LIG4, LILRA1, LPIN2, LSM4, LYN, MAFF, MAP3K7, MAPK1, MAPK14, MAPK3, MAPK7, MCM10, MCM3, MGLL, MMUT, MSH5, MT-ATP8, MT2A, MTMR1, MTOR, MYL10, NAPA, NCOR2, NDST4, NDUFA10, NDUFA6, NEU2, NFAT5, NFKB2, NFKBIA, NFKBIB, NFYB, NME1, NME3, NRAS, NRG2, NUP153, NUP188, NUP62, NUP85, OR2T4, OR4M2, OSM, OXER1, PAFAH1B1, PANK3, PAOX, PARD3, PCF11, PDE1A, PDE4B, PDPK1, PEX14, PEX19, PF4, PFKM, PGM1, PGM3, PHKB, PHLPP1, PIK3C3, PIK3CG, PIK3R4, PIP4K2A, PKLR, PLA2G1B, PLA2G2F, PLD4, PLEK, PLK1, PLXNA2, PMF1, PNPLA8, POLE2, POLR2B, POLR2L, POLR3K, POSTN, PPP1CA, PPP2CA, PPP2CB, PPP2R1A, PPP2R2A, PPP2R5C, PRIM2, PRKAB2, PRKACB, PRKAR1B, PRKAR2A, PRKAR2B, PRKCH, PSEN1, PSMA3, PSMA5, PSMA6, PSMB2, PSMB5, PSMC2, PSMC3, PSMC6, PSMD1, PSMD10, PSMD11, PSMD12, PSMD13, PSMD3, PSMD4, PSMD5, PSMD7, PSMD8, PSMD9, PSME4, PSPN, PTK2, QDPR, RAP1B, RASA1, RBL1, RBM25, RBX1, RELA, RELN, RFC2, RFC5, RNF125, RPA3, RPA4, RPL10A, RPL17, RPL36, RPL6, RPL7A, RPS15A, RPS23, RPS4X, RPS6KA2, SAMD9L, SAR1B, SEC31A, SERP1, SETDB1, SLC20A1, SLC25A4, SLC2A13, SLC2A9, SLC5A8, SLC6A15, SLC7A1, SMURF1, SNAPC5, SNAPIN, SNRNP200, SNRPD1, SNRPD3, SORT1, SREBF1, ST3GAL3, ST6GAL1, STAT1, STAT2, STK24, STX17, SULT1A4, SUPT4H1, SYCP3, TAAR1, TAAR2, TAF12, TBCE, TGFB1, THRB, TK1, TLR2, TLR7, TNFRSF13B, TNNI3, TP53, TPM3, TRAF2, TRAK2, TRHR, TSC2, TUBA3D, TUBA8, U2AF1, UBA52, UBE2I, UGT1A1, UGT2A1, UNC5A, VAMP7, VAV1, VEGFA, WFS1, YWHAB, ZNF185, ZNF417

Column: CAS-112-4377-s001.xlsx-Supplementary_Table_8-Unnamed_40
Caption: Research [JFCR]. Clinical information of samples analyzed in this study is shown in Table **[Link]**  Supplementary Material  Click here for additional data file
Genes (375): AADAT, ABCB9, ABCD1, ABCG8, ACADVL, ACD, ACSL5, ACTB, ADCY7, ADCY9, ADIPOR2, ADORA2A, AKR1C1, AKT2, ALDH2, AOX1, APAF1, APC, APH1A, AQP2, ARHGEF2, ARHGEF3, ARSG, ARTN, ATF4, ATP2A2, ATP5F1B, ATP5MC2, ATP5PF, AXIN1, B4GALT3, BBC3, BHLHE41, BIRC5, C5, CACNA1C, CACNA1F, CADM2, CALML5, CAMK2B, CAMK4, CANT1, CASP2, CCL11, CCL22, CCND1, CCR8, CD8B, CDIPT, CDK9, CDKN2A, CHEK1, CHRM1, CLEC4A, CMAS, CNOT1, CNOT10, CNPY3, COL4A2, CPAP, CPSF3, CREB1, CS, CSF2RB, CSNK2A1, CTLA4, CUL4A, CXCL9, CYP26A1, CYP3A7, CYP4F3, CYP8B1, DCTN3, DDIT4, DEFB1, DEFB4B, DNAJC3, DNM2, DRD2, DRD5, DUSP4, ECI2, EDNRB, EEA1, EEF1B2, EGLN3, EIF2AK2, ELANE, EP300, EPB41L1, EPRS1, ERCC2, F2R, F5, FAH, FCGR3A, FGFR2, FHL2, FLII, FLNA, FOXO3, FPR2, FTH1, G6PD, GAB2, GABRA2, GALNT13, GBE1, GCLC, GHRHR, GNAI2, GNAS, GNB4, GNG3, GNGT1, GNRH2, GP9, GPAT4, GPC5, GSK3A, GSTM2, GTF2E2, GUCY1B1, GXYLT1, H2AB3, H2AC19, H2AX, H3C1, H3C13, H4C12, HLA-DRB3, HLA-E, HMGCS1, HNRNPD, HOMER2, HRAS, HS3ST6, IDH2, IFNA7, IFNG, IKBKE, IL11, IL3RA, IL6, IL7, INPP4B, IRF4, IRF7, IRS1, IRS4, ITGAM, ITGB5, ITGB7, JUN, KAT2B, KCNC3, KCNH7, KCNJ2, KCNQ1, KCNQ2, KIF2A, KIR2DL5A, KLRC1, KRAS, LAMB3, LAMP1, LCMT1, LFNG, LIF, LIG1, LILRB3, LMO2, LPIN1, LPL, LSM2, LTA4H, LY6E, MAG, MAPK1, MAPK12, MAPK3, MAPK7, MAPK8, MCCC2, MCM3, MCM6, MCM8, MED22, MGMT, MMP10, MSX1, MT-ATP8, MT-CO1, MTOR, MTR, MUC3B, MYBL2, MYC, MYL5, NBN, NCAM1, NDUFA7, NDUFAB1, NEK2, NELFA, NFKB1, NFKBIA, NFKBIE, NHP2, NME2, NMUR2, NPC1, NR2E1, NRAS, NUP205, NUP210, NUP214, NUP88, OR2T11, OR51S1, OSBP, OTC, OTUD5, P4HB, PABPN1, PACRG, PCM1, PCNA, PCYT1A, PDE1A, PDE2A, PDE4C, PFKL, PFN1, PGM3, PGS1, PHB1, PHKG1, PHLPP1, PIK3C2A, PIK3CA, PIK3R3, PIK3R5, PKM, PLA2G2D, PLCG1, PLEKHG2, PLIN2, PLK3, PLXNB1, POLD1, POLR2C, POLR2E, POLR3G, PPCS, PPP1CB, PPP2CB, PPP2R1A, PPP2R1B, PPP2R5D, PRF1, PRIM1, PRKAA2, PRKACA, PRKACG, PRKAG3, PRKAR2A, PRKAR2B, PRKCQ, PRPF40A, PRPF6, PRSS2, PSEN2, PSMA1, PSMA4, PSMA6, PSMA7, PSMB3, PSMB6, PSMC1, PSMC3, PSMC4, PSMD1, PSMD10, PSMD11, PSMD12, PSMD13, PSMD2, PSMD4, PSMD5, PSMD7, PSMD8, PSMD9, PSME1, PTEN, PTK2, PTPN1, PVR, RAC1, RACGAP1, RBX1, RELA, RETSAT, RFC3, RHOA, RICTOR, RIGI, ROCK1, RPA1, RPL18, RPL7, RPL8, RPS16, RPS24, RPS6KA3, RUNX1, SATB1, SDC1, SGCG, SH3GL2, SIRPA, SKP2, SLBP, SLC19A2, SLC25A5, SLC27A2, SLC30A8, SLC44A2, SLC7A10, SLC7A2, SLIT2, SMC1A, SMG9, SNRPE, SORBS3, SPCS1, SRGAP3, SSRP1, STK36, STUB1, SUPT5H, TAF13, TCF7, TCP1, TFDP1, TFRC, TGFB1, TGFB2, TGIF2, THBS1, THY1, TIAM1, TJP2, TK2, TLR8, TNFSF10, TPH2, TPM4, TRAF6, TTR, TUBA4A, UBR1, UBR2, UGT1A4, UGT8, VAV2, WNT10B, WNT16, WNT6, XBP1, YARS1, YES1, ZBP1, ZMYM2, ZNF548

Column: CAS-112-4377-s001.xlsx-Supplementary_Table_8-Unnamed_41
Caption: Research [JFCR]. Clinical information of samples analyzed in this study is shown in Table **[Link]**  Supplementary Material  Click here for additional data file
Genes (366): AAAS, ABCA13, ACAT2, ACMSD, ACOT12, ACTG2, ADORA2B, AIMP1, AKT2, ALDH2, ALDH9A1, ALG5, APAF1, APC, ARHGEF6, ASAH2, ATM, ATP2A3, ATP5MC1, ATP6V0E2, ATRX, AXIN2, BCAN, BCAT1, BDKRB1, BMP1, BNIP3L, BRCA1, CACNA1D, CALM1, CAMK2D, CAPN1, CASP4, CBLB, CCL16, CCL19, CCNB1, CCNC, CCND2, CCT3, CD247, CDC25B, CDH1, CDK1, CDKN2B, CENPP, CEP43, CFB, CHRM2, CHSY1, CLDN8, CNOT10, COL4A3, COL5A3, COLGALT2, CPSF2, CPT1A, CSF2, CSF2RA, CSNK2A2, CTSA, CTSO, CUL4B, CXCL10, CXCL12, CYP11A1, CYP1A1, CYP27A1, CYP39A1, DCTN1, DECR2, DEFB135, DEFB4A, DEGS2, DRD3, DUSP6, DYNC2LI1, ECH1, ECI1, EGF, EGFR, ELL2, EPAS1, EXOSC5, F2RL1, F8, FARS2, FAS, FCGR1A, FGF20, FGF23, FGFR4, FLNB, FOXO1, FPR3, FTL, FUS, FXYD1, GAB1, GABRA3, GADD45A, GALNT11, GANAB, GIP, GNAQ, GNAS, GNG12, GNG13, GNG4, GNRH1, GPX4, GRB2, GRK1, GSG1, GSK3A, GTF2F1, GUCY1A1, GUSB, GXYLT2, H2AX, H2BC13, H3-3A, H3-4, H3C4, H4C11, HES5, HEY2, HLA-DPB1, HLA-DRB4, HLA-DRB5, HMGCS2, HNRNPF, HSD17B11, HSD17B4, HSPD1, ID3, IFITM2, IFNA8, IKBKG, IL10RA, IL2, IL3, IL6, IL7R, INS, IRF5, ITGAV, ITGB3, ITGB6, ITPR1, JAG1, JUN, KCNC4, KCNJ3, KCNQ3, KCNQ4, KEL, KLF5, KLRD1, L1CAM, LAMC2, LDHC, LGMN, LIG4, LPL, LSM10, LYPLA1, MAPK11, MAPK14, MAPK3, MAPK7, MARCKSL1, MASP2, MAVS, MCM4, MCM5, MDH2, MDM2, MIB1, MMP1, MNAT1, MT-CO2, MTOR, MYC, MYL2, NCK2, NCOA6, NDUFA8, NDUFB1, NDUFB3, NECTIN1, NECTIN3, NELFE, NFKB1, NFKBIA, NFKBIB, NFYA, NME4, NNMT, NOD2, NPM1, NRAS, NRG1, NTN1, NUP107, NUP210, NUP37, NUP62, OAS1, OR10J5, OR4N2, PAM16, PANK2, PCNT, PDE1B, PDE3A, PDE3B, PDE4D, PGM3, PHKG2, PHLPP1, PIK3CB, PIK3R1, PIK3R3, PIK3R5, PIP4K2C, PIP5K1C, PKLR, PLA2G12A, PLA2G1B, PLAUR, PLCG2, PLXNB3, PMM1, POLD2, POLR2D, POLR2F, POLR3D, POLR3F, PPP2R1A, PPP2R1B, PPP2R5A, PPP2R5E, PRIM2, PRKAB1, PRKACA, PRKACB, PRKAR2B, PRKCI, PRODH2, PSMA2, PSMA5, PSMA7, PSMB1, PSMB4, PSMB7, PSMC4, PSMC5, PSMD10, PSMD11, PSMD12, PSMD13, PSMD2, PSMD3, PSMD5, PSMD7, PSMD8, PSMD9, PSME1, PSME2, PTEN, PTGES, PTH2, PTPN2, PXN, RAC1, RASA2, RB1, RDH12, RFC3, RFC4, RHOB, RICTOR, RPA2, RPL18A, RPL26L1, RPL3, RPL7A, RPL9, RPS17, RPS25, RPS27A, RPS4Y1, RSF1, SATB1, SBNO2, SEC31A, SERPINA1, SETD2, SKA2, SLC15A1, SLC16A1, SLC17A7, SLC1A4, SLC22A12, SLC25A4, SLC25A6, SLC26A3, SLC26A9, SLC2A3, SLC32A1, SLC39A10, SMG6, SNRPF, SNX2, SOS1, SPP1, SPTBN4, SRGN, SRP14, SSTR2, STK36, STX7, SYNJ1, TAF1, TAF4B, TBCB, TBL1XR1, TBP, TERF1, TGFB1, THOC3, TIAM1, TJP1, TNF, TNFSF15, TNNC1, TNNI3, TOP2A, TP53, TPD52, TPO, TRAF2, TRHR, TSPAN13, TUBGCP5, UBE2G2, UBE2N, UBR4, UGT1A1, UGT1A3, UGT1A9, UGT2B15, UPF2, UPP1, VAV2, VEGFC, WASF1, WNT5B, WWP1, XPC, YWHAB, YWHAZ, ZBTB17, ZC2HC1C, ZNF560

Column: CAS-112-4377-s001.xlsx-Supplementary_Table_8-Unnamed_42
Caption: Research [JFCR]. Clinical information of samples analyzed in this study is shown in Table **[Link]**  Supplementary Material  Click here for additional data file
Genes (365): ABCA9, ACER1, ACER3, ACSL3, ADCY2, ADCY7, ADORA3, AGT, AGTR1, AK1, AKT3, ALDH3A2, ALDOB, AMACR, AP2A1, APOA1, APOBEC3G, ARAF, AREG, ARHGDIA, ATM, ATP1B1, ATP2B2, ATP5MC1, ATP5PB, ATP5PD, ATP6V1H, AUH, AVPR1A, B4GALT2, BAD, BCL2, BDNF, BIRC2, BMPR2, BRCA2, BSG, BTRC, C3, C4BPB, CA4, CACNA1F, CACNA2D2, CAD, CALM2, CALML3, CALR, CAMK2G, CARD9, CASP4, CASP8, CCL16, CCL17, CCNB2, CCNH, CCR10, CD40LG, CDC42, CDH1, CDK19, CDK4, CDKN2A, CEP72, CFD, CFL2, CHRM3, CHST6, CKS1B, CLDN17, CLDN18, COL24A1, COL4A4, CRTAM, CSF1R, CSK, CSNK2A2, CSNK2B, CTSC, CXCL12, CYP11B1, CYP1B1, CYP27B1, CYP3A7, DDAH2, DEFB136, DHCR24, DKK4, DSE, DUSP7, EDAR, EDNRB, ELL, ERCC8, ERO1A, EVL, EXOSC7, F13A1, F2, F2RL2, FABP1, FASLG, FGG, FHL2, FLAD1, FOXO1, FOXO3, FOXO4, FZD10, FZD2, G6PC2, GAB1, GAB2, GABRA4, GAK, GALNT15, GALNT17, GAPDH, GGA2, GIPR, GLI1, GNB4, GNG2, GNG5, GNPDA1, GPX1, GPX5, GSTM5, GTF2A1, GTF2F2, GUCA1B, H2BC15, H3-3B, H3C3, H4C3, H4C9, HELZ2, HEY1, HLA-DQA1, HLA-DRB1, HLA-DRB4, HLA-F, HNRNPH1, HRAS, IDH1, IDH3B, IFNA10, IFNGR2, IGFBP3, IKBKG, IL18, IL1B, IL23R, INHBA, INSR, INSRR, IQGAP1, IRAK4, IRF6, ITGAX, ITGB5, ITGB7, ITPR2, JUNB, KCNAB3, KCND1, KCNJ4, KDM6B, KIFAP3, KRAS, L1CAM, LAMC2, LFNG, LIMS1, LRAT, LRIG1, LTB4R, MAD2L1, MAGED1, MAML3, MAP2K4, MAPK1, MAPK8, MAPK9, MAPKAP1, MARS2, MCM6, MIS18A, MKRN1, MNAT1, MPG, MT-CO3, MTOR, MYC, MYH9, MYL2, NCK2, NCOA3, NCOR1, NDUFA9, NDUFB2, NECTIN2, NFKBIB, NFYB, NOG, NR4A1, NTNG1, NTSR2, NUP43, NUP54, NUP85, NUP88, OAS2, OAT, OR2B11, ORC1, PABPC1, PCK2, PCOLCE, PDE1B, PDE3B, PDGFA, PDPK1, PEDS1-UBE2V1, PELI3, PIGN, PIK3CA, PIK3R1, PIK3R2, PIK3R3, PIP4K2C, PKLR, PLA2G1B, PLA2G2A, PLA2G4A, PLD1, PLG, PLK1, PLK4, PMM2, PNP, POLE, POLR2A, POLR2E, POLR2H, POMC, PPP2CB, PPP2R1B, PPP2R5B, PPP2R5D, PRKAA1, PRKAA2, PRKACB, PRKACG, PRKAG2, PRKCA, PRKG1, PRUNE1, PSENEN, PSMA1, PSMA3, PSMA6, PSMB1, PSMB2, PSMB4, PSMB5, PSMB8, PSMC2, PSMC5, PSMC6, PSMD10, PSMD11, PSMD12, PSMD13, PSMD3, PSMD4, PSMD7, PSMD8, PSMD9, PSME1, PSME2, PSME4, PTK2B, RAF1, RANBP10, RANBP2, RAPGEF3, RBMX, RELA, RFC5, RHAG, RHOC, RICTOR, RIMS1, RIPK3, RPA2, RPA3, RPL10, RPL19, RPL3L, RPL8, RPS18, RPS26, RPS27A, RPS5, RPS6KA1, SCP2, SDC2, SEC22B, SEH1L, SETDB2, SF3B3, SGCA, SLC15A2, SLC17A6, SLC25A1, SLC25A5, SLC26A2, SLC26A7, SLC44A1, SLC7A5, SMG5, SMURF2, SNRPG, SNU13, SOS1, SOS2, SPMAP2, SRSF9, SSTR3, STX4, SYCP3, SYNJ2, SYVN1, TAF4, TAS2R38, TBL1X, TCF7L1, TCIRG1, TERF2, TGFB2, TH, TNC, TNFRSF10B, TOP2A, TPD52L1, TPM3, TREM2, TRIB3, TRIM24, TSPAN7, TUBA1C, TUBA4A, UAP1, UBE2C, UBE2N, UBTF, UGT1A3, UGT2A1, UGT2B28, VAPA, VCL, YWHAB, ZNF331, ZNF563, ZWINT

Column: CAS-112-4377-s001.xlsx-Supplementary_Table_8-Unnamed_43
Caption: Research [JFCR]. Clinical information of samples analyzed in this study is shown in Table **[Link]**  Supplementary Material  Click here for additional data file
Genes (357): ABCB5, ACADL, ACSL4, ACTB, ADGRE1, ADH1C, ADPRM, ADRA1D, AGTR2, AP2A1, AP2A2, APAF1, APOA2, ARHGDIB, ARHGEF11, ARHGEF9, ARID4B, ARPC5L, ARRB1, ATP1B2, ATP2B3, ATP5F1E, ATP6V0D1, ATP6V1E2, AXIN1, B2M, BCAT2, BCL2, BIRC5, BMPR1A, C4BPA, C8A, CACNA1S, CAD, CALCA, CALM3, CAMK2A, CARD11, CASP9, CBL, CCL19, CCNA2, CCNH, CD4, CDC23, CDC26, CDC6, CDK1, CDK4, CDK5RAP2, CDKN1B, CEP192, CEP250, CFL1, CHRM5, CKM, CLDN15, CLDN20, CNR1, COL4A5, COX4I1, CPT1A, CPT1C, CSF1, CSF2, CSF3, CTSV, CUBN, CXCL11, CYP11B2, CYP2W1, CYP3A43, CYP46A1, CYP51A1, D2HGDH, DAGLB, DDB2, DEFB126, DEFB134, DGKQ, DHH, DMD, DNM1, DPM3, DUSP2, ECSIT, ECT2, EEF1E1, EGFR, ELOA, ELOVL3, ELOVL5, ENDOD1, ENO3, EP300, ETHE1, EXOSC2, F2, F2R, FAH, FCER1G, FCGR2B, FGF18, FGF20, FOXO3, FUT8, FYN, GAB1, GABRA5, GANC, GAST, GFRA4, GLS, GMPPA, GNB1, GNG7, GNG8, GPD1L, GPX1, GRB2, GRP, GTF2A2, GTF2F1, GTF2H1, GZMB, H2AC14, H2BC14, H3C6, H4C8, H4C9, HACL1, HAS1, HBB, HDAC1, HDAC11, HDGF, HGFAC, HLA-DPA1, HLA-DQA2, HLA-DRA, HLA-DRB4, HLA-G, HNRNPH2, HRAS, HSPA4L, IFNA13, IFNB1, INCENP, INPPL1, IRF7, IRS1, ITGAV, ITGB1, ITGB6, ITGBL1, KCND2, KCNG4, KCNJ5, KCNMB1, KIF4A, KRAS, LAMB1, LAMC2, LBP, LSM1, LSM3, MADCAM1, MAML2, MAP3K14, MAP3K8, MAPK1, MAPK10, MAPK11, MAPK8, MCM2, MGAT5B, MINPP1, MRE11, MT-CYB, MTMR3, MUCL1, MYH11, MYL10, MYL5, MYLK, NAA60, NCAN, NCBP1, NCOR2, NDST2, NDUFA10, NDUFB3, NECAP1, NEDD1, NEDD4, NFAT5, NFATC2, NFIL3, NFKB1, NFKBIA, NR1H2, NR2F2, NRAS, NT5E, NUP214, NUP50, OAS3, OGDH, OPLAH, OR10T2, OR52R1, ORC2, PAK2, PALS1, PARN, PCOLCE2, PDE6A, PDE7B, PDGFA, PDGFB, PDPK1, PDYN, PGLS, PHKB, PHLPP1, PIK3CD, PIK3R1, PIK3R2, PIK3R5, PIK3R6, PKM, PLA2G2D, PLA2G4A, PLEK, PLOD1, PLOD3, PLSCR1, PLXNA3, PNPLA3, POLA1, POLR2A, POLR2B, POLR2F, POLR2K, PPP2CA, PPP2R5C, PPP2R5D, PRKAA1, PRKACA, PRKACG, PRKAR1A, PRKCA, PRKCD, PRKG2, PRPF40B, PSMA2, PSMA4, PSMA7, PSMB2, PSMB3, PSMB5, PSMB6, PSMB9, PSMC6, PSMD1, PSMD10, PSMD11, PSMD12, PSMD13, PSMD4, PSMD5, PSMD8, PSMD9, PSME1, PSME2, PTEN, PTH2, PTPA, PTPN6, RAB31, RAB5A, RAE1, RAPGEF4, RDH11, RGS4, RHOG, RICTOR, RNF182, RPA1, RPIA, RPL11, RPL18, RPL21, RPL22L1, RPL4, RPL9, RPS19, RPS27, RPS27A, SCUBE1, SDC4, SEC24D, SF3B1, SF3B5, SGCB, SKI, SKP1, SLC17A1, SLC24A3, SLC25A16, SLC29A1, SLC44A3, SLC5A11, SLC5A7, SMO, SMPD3, SMURF1, SOS1, SRSF11, SSR1, SSTR1, STAT5B, STS, TAB2, TAF4B, TERF2IP, TERT, TFPI2, TGFB1, TGFB2, TGFBR2, TIAM1, TICAM1, TLR3, TNFRSF12A, TOMM7, TOP3A, TRIAP1, TRIM10, TRIM21, TRIO, TUBA3C, TUBG1, UBE2G1, UGT1A10, UGT1A3, UGT1A8, VAMP2, VASP, VEGFB, VIM, VPS45, WNT4, WNT5B, XBP1, XIAP, ZNF420

Column: CAS-112-4377-s001.xlsx-Supplementary_Table_8-Unnamed_44
Caption: Research [JFCR]. Clinical information of samples analyzed in this study is shown in Table **[Link]**  Supplementary Material  Click here for additional data file
Genes (350): AAAS, ABCG5, ACADM, ACKR1, ACY1, ADAM17, ADCY4, ADH7, ADRA1B, AGER, AKAP5, AKT1S1, ALDOC, ALG9, AMN, AP2B1, AP3M1, APAF1, APC, APLNR, ARHGAP1, ARHGAP5, ARHGEF11, ARHGEF17, ARRB2, ATP1A1, ATP1B3, ATP4A, ATP6V1H, ATR, AXIN2, BAK1, BCKDHA, BCL2, BMX, C4B, CAB39, CALD1, CALM3, CAMK2A, CAMK2B, CAMK4, CASP4, CBL, CCL20, CCL21, CCNB2, CCNF, CCNT1, CD160, CD40, CDC34, CDC6, CDH24, CDIPT, CDS2, CES1, CHEK2, CHMP2B, CHRM3, CHUK, CIITA, CLDN11, CLU, CMPK2, CNR2, COASY, COL28A1, COL5A1, COP1, COX5A, CREBBP, CSF1R, CSNK2B, CST8, CTNNB1, CUL1, CX3CL1, CXXC1, CYP17A1, CYP26B1, CYP4A22, DAGLB, DEFB131A, DHX38, DIS3, DPYSL5, DYNC1LI1, ECSIT, EDEM1, EDEM2, EFTUD2, EGFR, EIF4E3, EMP1, ENO2, EXOSC3, F11, F2RL1, FAS, FGF17, FGF20, FGF22, FOS, FZD5, G6PC1, GAB2, GABRA6, GCLM, GEMIN2, GLP1R, GNAI1, GNAS, GNG10, GNG12, GNG13, GOSR2, GPI, GPRC6A, GRB2, GSK3A, GSTK1, GSTM5, GTF2B, GTF2F2, GTF2H2, GTF2H4, GTSE1, GUCA1A, H2AC14, H2AC19, H2AC6, H3C11, H4C2, H4C9, HAAO, HAS2, HAUS2, HBD, HDAC2, HDAC9, HJV, HLA-DQB1, HLA-DRB1, HLA-DRB3, HLA-DRB5, HNRNPK, HRAS, HS6ST2, HSP90AA1, IFI6, IFNGR2, IGFBP3, IKBKG, IL12B, IL18R1, IL33, IL4, IPPK, IRAK1, IRF3, ISG20, ITGAV, ITGB1, ITGB2, ITGB4, ITGB7, KAT2B, KCNB2, KCND3, KCNJ6, KIF26A, KLC3, KRAS, L2HGDH, LAMC1, LIF, LILRB1, LIN54, LMAN1, LPAR1, LPIN1, LSM2, LSM3, LSP1, MAP2K1, MAP3K7, MAPK1, MAPK14, MAPK3, MAPK9, MAPKAPK3, MBOAT2, MCM3, MCM7, MGLL, MT-ND1, MTMR2, MTOR, MUTYH, MYBBP1A, MYC, MYH10, MYL5, NDUFA2, NDUFAB1, NDUFB4, NDUFB8, NFATC1, NFKBIE, NID2, NMT1, NRAS, NSD1, NUDT19, NUP188, OR10X1, ORC4, PAK5, PAOX, PARVB, PCK1, PCK2, PDE3A, PDE4B, PDE6G, PDGFC, PDGFRA, PEX13, PGAM2, PGK1, PHKA2, PHLPP1, PIAS1, PIK3CG, PIK3R1, PIK3R2, PKP3, PLA2G5, PLAU, PLCB1, PLD1, PLD2, PLD3, PLOD2, PLPP1, PMAIP1, PML, POLD1, POLR2B, POLR2C, POLR2G, POLR2L, PPP2CA, PPP2R1A, PPP2R5D, PRKACA, PRKACB, PRKAG3, PRKAR1B, PRKAR2B, PRKCE, PRLR, PSEN1, PSMA3, PSMA5, PSMB1, PSMB10, PSMB3, PSMB4, PSMB6, PSMB7, PSMB8, PSMD1, PSMD10, PSMD11, PSMD12, PSMD13, PSMD2, PSMD5, PSMD7, PSMD9, PSME1, PSME2, PTPRZ1, PVR, RAB11A, RAC1, RGS20, RHOB, RNF144B, RPA2, RPL10, RPL12, RPL22, RPL26L1, RPL5, RPS20, RPS27A, RRM2B, S100A12, SEC31A, SERPINF2, SKIL, SKP1, SLA, SLC12A5, SLC22A12, SLC22A3, SLC25A6, SLC39A8, SLC44A5, SLC7A5, SMPD4, SOCS3, SOS1, ST6GAL1, ST6GALNAC3, STAT1, STRADA, STX16, TAF12, TAF5, TAS2R20, TENT5C, TGFB1, TGFBR1, THBS3, TOB1, TOMM22, TP53, TRAF6, TRIB3, TRIM21, TSPO2, TUBB2A, TXNDC5, UBE2I, UGT1A5, UGT1A7, UGT1A8, UGT2A1, USP18, VAMP7, VAV3, VDR, VEGFA, WAS, ZAP70, ZNF565

Column: CAS-112-4377-s001.xlsx-Supplementary_Table_8-Unnamed_45
Caption: Research [JFCR]. Clinical information of samples analyzed in this study is shown in Table **[Link]**  Supplementary Material  Click here for additional data file
Genes (357): ABCG8, ACSL6, ADAM9, ADCY4, ADCY8, ADRA1A, ADRA2A, ALDH1A1, ANAPC13, AP2A1, APH1A, ARAF, AREG, ARHGAP4, ARHGEF4, ATP4B, ATP6V0D2, B2M, BCAR1, BCL2L1, BCS1L, BLCAP, BLOC1S6, BUB1, C4A, CACNA2D2, CALM1, CAMK2D, CAV1, CCL21, CCL23, CCND1, CCND2, CCNT2, CD180, CD3D, CD74, CDADC1, CDC25A, CDC42, CDKN2A, CHD4, CHRM5, CHRNB1, CHST1, CLDN5, CNTN1, COL5A2, CPAP, CPSF1, CROCC, CSF1, CTSC, CYP19A1, CYP26A1, CYP26B1, CYP2A6, DAG1, DCC, DCTN3, DDX18, DDX39A, DGKQ, DNM2, E2F3, EDC3, EDC4, EDEM1, ELK1, ENO3, EPN1, ERRFI1, EXOSC1, F11R, F2RL2, FABP4, FASLG, FFAR4, FGA, FGF22, FGF6, FH, FSHB, GAB2, GABBR1, GABRB1, GGT6, GLI1, GMPPB, GNAI1, GNAI3, GNG11, GNG8, GPX2, GRB2, GRB7, GRPEL1, GTF2E1, GTF2H3, H2AC14, H2AC4, H2AC6, H3-4, H3C8, H4C14, H4C15, H4C5, HAS3, HBE1, HCST, HDAC4, HELZ2, HLA-DPB1, HLA-DRA, HLA-DRB3, HLA-DRB5, HNRNPL, HSD17B10, HSPA5, ICAM1, ID2, ID3, IDH1, IFIH1, IFNA14, IKBKG, IL5, ILK, INPP4B, IRAK2, IRS4, ITGAV, ITGB1, ITGB3, ITGB5, ITPR1, ITPR2, JAK1, KATNB1, KCNF1, KCNJ9, KCNV2, KIF2A, KIF4B, KLK2, LAMB2, LCK, MAML1, MAP2K2, MAPK1, MAPK10, MAPK12, MAPK3, MAPK7, MCCC1, MCM4, MCM5, MFNG, MGAT4C, MLST8, MMP14, MOGS, MSN, MT-ND2, MTMR6, MTOR, MYC, NBN, NCSTN, NDST3, NDUFA3, NDUFA6, NDUFB1, NDUFB5, NECTIN2, NECTIN4, NELFCD, NEU4, NPB, NR4A3, NRAS, NRG2, NT5C3A, NUP155, NUP205, NUP54, NUP62, NUP88, OR10Z1, OR51F2, ORC5, PARP14, PDE4C, PDE9A, PDGFB, PDGFRB, PDHX, PEX1, PGAM4, PHKA1, PICALM, PIGU, PIK3C3, PIK3CA, PIK3R3, PIK3R5, PIP5K1C, PIPOX, PITPNB, PLA2G12A, PLA2G1B, PLA2G4A, PLCB1, PLCB2, PLCG1, PLD1, PLPP2, PLXNB1, PMEPA1, PMF1, POLD2, POLR1E, POLR2C, POLR2D, POLR2H, POLRMT, PPBP, PPIB, PPP2CB, PPP2R1A, PPP2R5E, PRDX5, PRKACB, PRKACG, PRKAR2A, PRKCA, PRKCD, PRKCG, PRKD1, PRKG2, PRKX, PRL, PROKR2, PSEN2, PSMA4, PSMA6, PSMA8, PSMB2, PSMB4, PSMB5, PSMB7, PSMB8, PSMC1, PSMD10, PSMD11, PSMD12, PSMD13, PSMD2, PSMD3, PSMD7, PSMD8, PSME1, PSME2, PTCH1, PTGIS, PTGS2, PTS, PTX3, PYCARD, RAB5C, RBM8A, RBPJ, RELA, RHOB, RICTOR, RIPK2, ROCK2, RPA3, RPL11, RPL13, RPL13A, RPL23A, RPL6, RPS21, RPS27A, RPS28, RPS6, RPS6KB2, RPSA, RRM2, RUNX1T1, S100B, S1PR1, SAT2, SEH1L, SEMA6A, SH3GLB1, SHC3, SIAH1, SKP1, SLC13A3, SLC16A10, SLC19A3, SLC27A1, SLC36A1, SLC38A1, SLC4A5, SNRNP40, SOCS1, SOCS3, SOX17, SP1, SPTA1, SPTAN1, SRD5A2, SRSF8, ST3GAL1, STAG3, STAT5A, STX4, SURF1, SYMPK, TAB3, TAF6, TAS2R50, TBL1X, TCEA1, TCF7, TCF7L2, TCIRG1, TFRC, TGFB3, TGFBR2, TLR1, TLR9, TNF, TNFRSF13C, TP53, TPR, TRAF6, TRIO, UBA7, UBOX5, UGGT2, UGP2, UGT1A10, UGT1A6, UGT1A7, UGT1A9, UNC5A, UROS, UTP20, VCL, YKT6, YWHAE, ZAP70, ZNF582

Column: CAS-112-4377-s001.xlsx-Supplementary_Table_8-Unnamed_46
Caption: Research [JFCR]. Clinical information of samples analyzed in this study is shown in Table **[Link]**  Supplementary Material  Click here for additional data file
Genes (338): ACTG1, ADCY9, ADH7, ADRA2A, ADRA2B, AGPAT1, AKT1, ALB, ALDH2, ALDH9A1, ALG13, ANPEP, AP2A2, APAF1, APH1A, ARHGAP6, ARIH1, ARNT, ATM, ATP6V0A4, ATP8A2, B2M, BDKRB2, BHLHE40, BLOC1S1, C5AR1, CACNA1S, CALM2, CAMK2B, CARD11, CCL22, CCND1, CCNH, CD3E, CD40, CD55, CDC25C, CDKN1B, CDS2, CFHR3, CHEK1, CNOT12, COL6A1, COX6B1, CPT1C, CRAT, CREB3L1, CSF1, CSF2RB, CSNK1D, CSNK2A1, CTDP1, CTNNA2, CTPS1, CTSC, CXCL6, CYP21A2, CYP2A7, CYP4F11, DAGLB, DCTN3, DDX23, DGKB, DNAJC19, DTNBP1, DTX4, DUSP3, DUSP7, E2F2, ECSIT, EIF2AK3, ELOC, ENO2, EP300, EPSTI1, FADS1, FAM153A, FBXO5, FGB, FGF9, FKBP5, FOSL1, FOXO1, FOXO3, FUT8, GABRA1, GABRB2, GAMT, GBA1, GMPR2, GNA15, GNAI2, GNAI3, GNAS, GNG2, GNGT1, GPC1, GPX3, GRB2, GSK3A, GSN, GSTA1, GTF2E2, GTF2H4, GXYLT2, H2AC18, H2AC4, H2AC6, H2BC3, H2BC9, H3-4, H3C12, H4C13, H4C9, HBG2, HEXA, HHEX, HK1, HLA-DQA1, HMGB2, HNRNPA1, HNRNPU, HRAS, HS6ST1, HSPA1L, HSPE1, IFNA16, IFNA5, IGF2, IKBKG, IL10, IL13RA1, IL18, IL22RA2, INPP4B, INS, IRF8, ITGB1, ITGB4, ITPR3, JAK1, JAM3, KCNG1, KCNG3, KCNJ10, KCNMB2, KDSR, KIF5C, KLKB1, KPNA1, KRAS, KRT4, LAMB2, LAMB4, LIG1, LMNB1, LPAR1, LPAR3, MAML1, MAOA, MAP2K1, MAP2K3, MAP3K14, MAPK1, MAPK14, MAPK7, MAPK8, MAPKAPK3, MBTPS2, MCCC2, MCM5, MEF2A, MET, MGLL, MGMT, MLST8, MMP3, MOV10, MT-ND3, MTMR7, MX1, MYL10, NAPRT, NAT2, NCAM1, NDUFA1, NDUFB2, NDUFB6, NECTIN4, NLGN2, NMS, NR0B2, NT5C1A, NUDT12, NUP133, NUP210, NUP62, OLR1, OR13H1, OR6K6, OVOL2, P3H2, PAK6, PARD6A, PCNA, PDE1B, PDE3B, PDPK1, PEX11A, PF4, PGM1, PIK3CA, PIK3CB, PIK3R1, PIK3R5, PLCB2, PLCG2, PLD2, POLE, POLR2D, POLR2E, POLR2I, POLR3GL, POU2F1, PPIA, PPM1A, PPP1CA, PPP2R1A, PRC1, PRKACA, PRKAR2B, PRKCB, PRMT3, PRPF6, PRPH2, PSAP, PSMA5, PSMA7, PSMB3, PSMB5, PSMB6, PSMB8, PSMB9, PSMC2, PSMD11, PSMD12, PSMD13, PSMD3, PSMD4, PSMD8, PSMD9, PSME1, PSME2, PSTPIP1, PTH, PTPRC, RAC1, RACGAP1, RAE1, RAPGEF1, RCHY1, RELA, RICTOR, RPL12, RPL15, RPL24, RPL7, RPLP2, RPS2, RPS23, RPS29, RTN4, S100A1, SAA1, SCARB1, SELL, SF3A2, SGPP2, SH3KBP1, SHC2, SIN3B, SKP2, SLC15A4, SLC25A32, SLC26A6, SLC30A5, SLC7A3, SMAD5, SNX2, SOS2, SPEG, SPTAN1, SRC, SRD5A1, ST3GAL2, STK11, STK25, SUCLG2, SUFU, SUMF2, TAF13, TAF9, TAS2R45, TATDN2, TCF7L1, TEX15, TFDP1, TGS1, TIAM1, TJP1, TLE1, TLR2, TNNC1, TPD52, TRIB3, TRIM26, TRIM32, TRIM9, TUBB1, UBA1, UBA52, UBE2H, UGT1A5, UGT1A8, UQCRHL, UTS2B, VBP1, VEGFA, VEGFC, VEGFD, VPS28, VPS4A, WDCP, WNT1, WNT16, XK, YWHAG, ZNF583

Column: CAS-112-4377-s001.xlsx-Supplementary_Table_8-Unnamed_47
Caption: Research [JFCR]. Clinical information of samples analyzed in this study is shown in Table **[Link]**  Supplementary Material  Click here for additional data file
Genes (321): ABCD4, ABCG1, ACLY, ADCY8, ADH6, ADM, ADRA2B, AGPAT2, AIM2, AKT2, ALDH3A2, ALDOA, ALMS1, AMD1, ANLN, AP2B1, AP3B1, AP3D1, ARAF, ARFGAP3, ARFGEF1, ARHGDIA, ARHGEF25, ASAH2, ATP4B, ATP6V0E1, ATP6V1D, ATP8B1, BAD, BMP1, BMP4, BRF1, BUB1B, C1S, CACNA2D4, CALM1, CALM3, CAMK2G, CAPN2, CCL22, CCL25, CD82, CDH1, CDH11, CDKN1A, CENPN, CENPP, CEP72, CFH, CHCHD4, CHPF, CHUK, CITED2, CLDN16, CLDN18, CMPK1, CNOT6, CNOT9, COL1A1, COL6A2, COX7B2, CRLS1, CSF1, CSH1, CSNK1E, CSNK2A2, CTNNB1, CUL7, CXADR, CXCL13, CXCL16, CYP24A1, CYP3A43, CYP4A22, DCPS, DDIT4, DEFA1B, DGKB, DGKG, DLG1, DNAI1, DNAJB11, DUSP4, E2F3, EDC4, ELOB, ETFBKMT, F11R, FABP2, FARSA, FGF8, FHL1, FMO1, FMOD, FPR2, FUS, GAB1, GABRA2, GABRB3, GALNT1, GALR1, GBE1, GFUS, GGT7, GJA1, GLRX, GNA11, GNAI3, GNAO1, GNG12, GNGT2, GPRC6A, GPX4, GRB2, GSK3A, GSTM3, GTF2F1, H2AC14, H2AC18, H2AC20, H2AC4, H2AX, H3C10, H4C14, H4C9, HAO2, HBEGF, HCLS1, HDAC1, HEXB, HLA-DMA, HLA-DQA2, HLA-DRB3, HNRNPA2B1, HS2ST1, HSD17B6, IDE, IFI27, IFIH1, IFNA4, IGFALS, IGSF5, IKBKG, IL1B, IL6, ISL1, ITGB4, ITGB5, ITPR1, ITPR2, JAK2, KCNH1, KCNJ12, KIR2DL5A, KPNB1, KRAS, LAMA2, LCLAT1, LDHA, MAGOH, MALT1, MAP2K2, MAP2K6, MAPK11, MAPK12, MAPK8, MCM6, MED11, MED13L, MEF2C, MFNG, MGAT1, MMP1, MT-ND4, MTHFD2, MTMR4, MX2, MYL10, NCOA1, NDUFB3, NDUFB5, NDUFB7, NELFCD, NFATC4, NR1I2, NR4A1, NRCAM, NTHL1, NUP93, OIP5, OR6N1, OR9K2, PACS1, PAK1, PARD6G, PARP12, PDAP1, PDE4A, PDE6B, PDGFA, PDGFRA, PDGFRB, PDXK, PIK3CA, PIK3CB, PIK3CD, PIK3R2, PIK3R3, PIK3R5, PLCB3, POLA1, POLE2, POLR2E, POLR2F, POLR2J, POLR3A, PPARA, PPARGC1B, PPP2R1B, PPP3CB, PRKACA, PRKCB, PRKCE, PRKCSH, PRKX, PSMA6, PSMB1, PSMB10, PSMB4, PSMB6, PSMB7, PSMB9, PSMC3, PSMD10, PSMD12, PSMD13, PSMD4, PSMD5, PSMD9, PSME1, PSME2, PSME4, PSMF1, PTAFR, PTHLH, PTPN11, RAC1, RAF1, RALB, RBX1, RELA, RND1, RPL13, RPL17, RPL22, RPL26, RPL7A, RPS24, RPS27A, RRN3, RRP12, S1PR3, SERPINA6, SGCE, SGO1, SH2B1, SIAH2, SLC1A1, SLC24A4, SLC25A23, SLC25A6, SLC29A4, SLC2A1, SLC43A1, SMNDC1, SNCA, SOS1, SPP1, SPTB, SPTBN1, SRGN, SRSF9, ST3GAL3, STRADB, SUCLG1, TAF10, TAF6, TAS2R8, TEX12, TGFB1, TGFBR1, TLE2, TNFRSF10A, TNFRSF9, TP53, TPD52L1, TPM4, TPR, TRAF2, TRIB2, TSC2, TSKU, TUBA1A, TUBA3D, TUBA4A, UBA52, UBE2J2, UGT1A6, UGT1A7, UGT1A9, UGT2B10, UQCRQ, USP15, UTS2R, VEGFB, VIM, WEE2, WNT10B, WSB1, WWOX, ZNF599

Column: CAS-112-4377-s001.xlsx-Supplementary_Table_8-Unnamed_48
Caption: Research [JFCR]. Clinical information of samples analyzed in this study is shown in Table **[Link]**  Supplementary Material  Click here for additional data file
Genes (314): ABCB1, ABCC2, ABCD3, ACTC1, ACTN3, ADAR, ADCY4, ADCY9, ADCYAP1, ADORA1, ALG1, ANGPT4, APAF1, ARF1, ARHGDIB, ASH1L, ATP1A3, ATP5F1D, ATP6V1C2, ATP6V1D, ATP7A, B2M, BAD, BCAS2, BCL2, BCL2L1, BDKRB1, BIRC2, BMAL1, BRF2, CALM2, CALM3, CALML3, CAMK2A, CAMK2D, CAPG, CAVIN2, CD164, CD3G, CDH11, CDK5RAP2, CEL, CERS6, CFB, CHST9, CKMT1B, CLDN23, CLTA, CNOT7, CNOT8, COL2A1, COL6A3, COP1, COXFA4, CR1, CTNND1, CUL1, CXCL6, CYP26A1, CYP4F12, CYP4F3, CYP7B1, DCC, DCTD, DEFB4B, DGKA, DGKG, DHRS4, DLG3, DNAJB8, DNM2, DUSP5, DUSP6, EGF, EPHX2, EXOSC9, EZR, FBXO2, FBXW11, FFAR1, FGD2, FGF7, FGFR1OP2, FGG, FMO2, FST, GABRA3, GABRG2, GALNT2, GBP1, GHSR, GJA3, GNAI1, GNAS, GNB4, GNG13, GNMT, GPBAR1, GRPEL2, GSTA1, GSTA2, GSTO2, GTF2F2, GTF3C2, H2AC14, H2AC18, H2AC20, H2AC6, H2AZ1, H2BC12, H3C2, HDAC2, HDAC3, HLA-DMB, HLA-DQB1, HLA-DRB1, HMMR, HNRNPC, HNRNPM, HRAS, HSD17B7, HSPA6, IFI35, IFNA2, IGFBP1, IKBKG, IL3RA, INSL5, IRS2, ISG20, ITGB4, ITGB6, ITPR2, JAG1, JAK3, JUP, KCNH2, KCNJ15, KIF15, KLRC3, KRAS, LAMB3, LCLAT1, LDHB, LMNA, LOXL1, LPCAT2, LSM5, LTBR, LYN, MAD2L1, MAP2K3, MAP2K7, MAP3K1, MAP3K6, MAPK1, MAPK11, MAPK14, MAPK9, MARK3, MATK, MCM2, MCM7, MMP2, MT-ND4L, MYC, NCK2, NDRG1, NDUFB4, NDUFB8, NDUFS2, NFATC4, NMI, NR1D1, NR4A1, NRXN3, NTSR2, NUDT2, NUP133, NUP188, NUP205, NUP54, NUP58, OAS1, OGG1, OR9A4, OSBPL1A, PAK1, PARD6B, PCK1, PDE3B, PECAM1, PGM2, PGR, PHGDH, PIK3CA, PIK3CB, PIK3CD, PIK3R1, PKP2, PLA2G1B, PLAT, PLCB1, PLCB4, PLCG1, PLEC, POLE, POLR2F, POLR2G, POLR2K, PPP2R5D, PRDM9, PREX1, PRKAA1, PRKACB, PRKACG, PRKCA, PRLR, PSMA1, PSMA7, PSMA8, PSMB10, PSMB2, PSMB5, PSMB7, PSMB8, PSMC1, PSMC4, PSMD10, PSMD11, PSMD13, PSMD5, PSMD6, PSMD7, PSME1, PSME2, PTEN, PTH1R, PTPN1, PTTG1, PYDC1, RAC2, RAPGEF1, RB1, RBPJL, RCC2, RELA, RFC3, RIGI, RIPK2, RPL15, RPL18, RPL23A, RPL27, RPL8, RPS25, RPS27A, RUVBL2, RXRA, SDC3, SDCCAG8, SEC61A2, SEC61B, SELENOP, SKP1, SLC1A2, SLC23A2, SLC2A2, SLC5A6, SLC7A11, SLC7A7, SPC24, SPHK2, SPTBN1, SRPRA, SRSF11, STARD4, SUCLA2, SUFU, TAF11, TAF9, TAS2R46, TBL1XR1, TCAP, TERF2IP, TGFB2, TGFBR1, TGFBR2, TLE3, TLL1, TNFAIP3, TNFRSF12A, TP53, TP73, TPTE2, TRAF2, TSPO, TUBA1A, TUBB1, TUBG1, TUBGCP5, UBA7, UGT1A4, UGT2B7, UPB1, UQCRHL, VAMP8, VAV1, VDAC1, VEGFC, VIM, WWTR1, ZNF473, ZNF558
